Paper: PMC10603195 (part 5 of 12)
Gene lists read by software from the paper's tables and supplementary files (Rummagene). Names were converted to human gene symbols, whatever the organism studied; row order is not kept.

Column: DataSheet5.xlsx-DEGs_ontology-Unnamed_57
Caption: Click here for additional data file
Genes (192): AGO3, AHCTF1, ANKRD28, AP5M1, ARRB2, BBC3, BCL2, BCL3, BFAR, BMP2, BMP7, BMPR1B, BRWD1, CALR, CASP7, CBFB, CCDC88B, CDCA8, CDK1, CDK7, CDK8, CETN2, CHD1, CLEC7A, CLTC, CNTN1, COL1A1, CSNK1G2, CTSH, CYLD, CYP24A1, DCTN2, DHFR, DIAPH1, DLL4, DOCK7, ECT2, EDEM1, EGR3, EIF3E, ERBIN, ESR1, ETAA1, EVPL, F2RL1, FBXO32, FBXO45, FER, FERMT2, FGFR2, FGFR3, FIGNL1, FKBP1A, FN1, FOXC1, FXYD5, FZD4, G3BP2, GADD45A, GAR1, GATA3, GNAO1, HDAC2, HIP1R, HSPA1B, HSPA4L, ID3, IFT122, IFT74, IL33, IL6, ITGB1, JAG1, JUN, JUND, KDM5C, LARP1, LDLR, LMNB1, LPXN, LYN, MALT1, MAP1LC3B2, MAP2K6, MAP3K1, MAP3K3, MAPK14, MAPK3, MDM4, MEAF6, MED13L, MEF2D, MNT, MORC2, MTMR4, NBEAL1, NECTIN2, NEDD4, NEK9, NF1, NFATC2, NFKB1, NFKBIA, NFKBIB, NLRX1, NOCT, NOP56, NR2F6, NUP88, PAK2, PAK6, PARD6A, PDCD10, PDS5A, PHC2, PIN1, PLCG1, PLK3, POM121C, PPARGC1B, PPFIBP1, PPP2CA, PPP3CA, PPP3R1, PRELID3A, PRPF38B, PSMA7, PSMB7, PSMB9, PSMC6, PSMD11, PSMD12, PSMD13, PTPN1, PTPRJ, RAB11A, RAB3GAP2, RAD21, RANBP6, RAP1B, RARG, RBBP8, RNF187, RSF1, RTN4, RYBP, SCAI, SDR16C5, SEC16A, SECTM1, SEH1L, SEMA4D, SH3RF1, SKI, SMG1, SMYD2, SNX5, SNX9, SOCS1, SRD5A1, SRF, SRPK1, STARD13, STRN, STX16, STX5, SYNJ2, TAB3, TAF13, TANK, TBC1D13, TCTN3, TGFA, TGFB1, TGFB2, THRA, TIMP1, TJP1, TMEM53, TNIP2, TRIM33, TRIM52, TUBGCP2, UBE2T, VPS25, WNT3, WNT4, YWHAB, ZNF266, ZNF268, ZNF394, ZNF497

Column: DataSheet5.xlsx-DEGs_ontology-Unnamed_58
Caption: Click here for additional data file
Genes (186): ADM, ADM2, AGO3, AMER1, AP2B1, ARL13B, ARRB2, ASB9, ASNS, BANP, BCL11B, BCL2, BCL2L1, BCL9L, BMP2, BMP4, BMP7, BRCA1, BTG1, CALM3, CALR, CASP9, CAV2, CBX6, CCNYL1, CD36, CDC73, CDCA8, CDK12, CDK7, CDK8, CDKN2AIP, CENPL, CEP72, CETN2, CHMP2B, CITED2, COPB1, COPG2, CRB3, CTBP2, CYCS, CYLD, CYP26B1, DAB2, DHX36, DIAPH1, DSTYK, DUSP16, DYNC1H1, EGR1, EIF2AK3, EIF2AK4, EPAS1, EPS8L1, FAF2, FAM220A, FBXO30, FGFR3, FZD7, GATA3, GIPC1, GRN, GSK3B, HDAC7, HEXIM1, HIF1A, HSPA1A, HSPB1, IL6, JUN, JUND, KIF18A, KLHL13, LMNB1, LRCH3, LTBR, MAP3K1, MAP3K13, MAP3K3, MAPK14, MAPK3, MAPK7, MARK4, MBTD1, MEAF6, MOV10, MTMR6, MYD88, MYO6, MYSM1, NAPG, NFE2L2, NFKB1, NFKB2, NFKBIA, NLRP3, NOP14, NR1D1, NTRK2, OCLN, PA2G4, PBX1, PCDHB16, PDCD4, PDS5B, PHF1, PIK3CD, PIP5K1C, PLA2G6, PLXNA1, PMAIP1, PPP2CB, PPP3CC, PPP3R1, PRELID1, PRELID3A, PRKAG2, PSMC4, PSMD11, PSMD13, PSMD14, PTAFR, PTK2, PTK2B, PTPN11, PTPRA, RAB6A, RAB9A, RABL2B, RACGAP1, RAD21, RAD9A, RBBP8, RELA, RHEB, RHNO1, RICTOR, RNF20, RNF217, RTF1, RXRA, S100A11, SCAF8, SCD, SEH1L, SHH, SIAH1, SIAH2, SKI, SLC20A1, SMARCA1, SMURF2, SNW1, SNX9, SPAG16, SPTBN1, SRGAP1, ST3GAL6, STARD13, STAT2, TAB2, TACSTD2, TAF11, TAOK3, TCTN2, TGFB1, TIMP1, TP53BP2, TPX2, TRAPPC4, TRIM8, TUBA1C, UBA6, UBE2A, VDR, WASL, WNT4, WNT6, YES1, YTHDF2, ZBED3, ZNF143, ZNF267, ZNF268, ZNF496

Column: DataSheet5.xlsx-DEGs_ontology-Unnamed_59
Caption: Click here for additional data file
Genes (190): AGO2, AREG, ARHGAP1, ARHGAP29, BAMBI, BCL11B, BMP4, BRCA1, CALM2, CAPN10, CASP8, CAVIN1, CBX4, CCNG2, CDK14, CDK2, CDK8, CDKN1B, CENPF, CEP70, CHD3, CHD7, CNOT4, CNTRL, COL1A1, COX14, CREBBP, CTNNB1, CUL1, CXCL8, CYLD, CYP1A1, DEDD2, DLL4, DUSP4, EDEM2, EGR1, EGR2, EGR4, EIF2AK2, EIF4G1, EIF4G2, EIF6, EPS8L2, ERBB2, ERCC2, ERLIN1, FAS, FBXO38, FGF19, FGFR2, FKBP1A, FLCN, FOXO1, FUT8, GATA2, GATA6, GNA13, GOSR2, GSK3A, HACD2, HILPDA, HMGA1, HNRNPK, HSPA1A, HSPA4L, HSPA8, IL20RB, IL36RN, IL6, ING1, IRAK1, ITGB1, JAG1, JUN, KANK1, KLF4, KLHL15, LAMC2, LIMS1, LIN54, LPAR1, LSM14A, LYN, MAPK14, MAPK8, MBIP, MCU, MDM2, MECOM, MYD88, NAT14, NBEAL2, NDFIP2, NECTIN2, NEDD4L, NEDD9, NEK7, NF1, NFKB1, NFKBIA, NHS, NOP58, NOX4, NR4A2, NREP, NUP160, NUP205, NUP88, OSBPL3, PCDHB16, PCTP, PDCD10, PDS5A, PDS5B, PIDD1, PLK3, PMEPA1, PPP2CA, PPP3R1, PRDX1, PRDX2, PRNP, PSMC6, PSMD14, PTBP1, PTK2B, PTPN11, PTPN12, PUM2, RAB3GAP1, RAB5A, RAB6A, RCOR3, RFFL, RGCC, ROCK1, RPTOR, RREB1, RXRA, SBNO2, SCN2A, SEC24B, SEC31A, SERPINB3, SETX, SHH, SMAD3, SMAD4, SMARCA2, SMURF1, SMURF2, SNCA, SNW1, SNX5, SNX8, SNX9, SPAG5, SPC24, SS18L1, ST3GAL1, STAG2, TAF7, TMSB4X, TNFAIP3, TNFRSF10B, TNIP2, TNK1, TOR1B, TP53BP1, TSLP, TUBA1B, TUBA1C, TUBGCP2, UBC, UBR1, UGCG, VANGL1, VANGL2, VAPA, VPS11, WNT4, WTIP, XBP1, XRCC5, YKT6, YWHAB, YWHAE, ZNF266, ZNF267

Column: DataSheet5.xlsx-DEGs_ontology-Unnamed_60
Caption: Click here for additional data file
Genes (183): ABL2, ABR, ADIPOR1, AGO2, AHCTF1, AKAP13, AKR1C1, AKR1C3, AREG, ARF4, ARHGAP27, ARPP19, ARRB2, ASH2L, ATF7IP2, BAMBI, BAZ2A, BBS7, BCL2L11, BCL2L2, BCL7B, BMP2, BMP7, BRD2, BUB3, CALM3, CASP7, CAV2, CD14, CD38, CDKN1A, CEP192, CEP72, CHD3, CHD6, CLSPN, CNTN1, COL1A1, COPS3, CREBBP, CUL1, CYP1A1, DDR1, DDX21, DLAT, DTX4, EFNA1, EGR3, EGR4, EHD1, EIF2AK3, EIF2AK4, EIF4G1, EIF4G2, ESR1, EVI5, FARP1, FBXO31, FMNL1, FUBP3, FZD1, FZD4, GOSR1, GSK3B, HELZ2, HIF1A, HMGB2, HPS6, IL11, IL6, IRAK2, JAG1, KATNBL1, LYN, MAPK14, MARK4, MCAM, MDM2, MFHAS1, MGAT5, MON1A, MOV10, MTDH, MTMR6, MYD88, NEDD4L, NEURL1B, NFATC2, NFE2, NFKB1, NFKB2, NFKBIB, NOCT, NPAS2, NPLOC4, NPM1, NTRK2, NUP153, PDCD4, PDGFB, PDPR, PDS5A, PIK3R3, PIN1, PLCG1, PLK1, PMM2, POLQ, POM121, PPARGC1B, PPP2CB, PPP3R1, PRDM15, PRELID1, PRELID3A, PROC, PSMC4, PSMC6, PSMD13, PTHLH, PTPN1, RACK1, RAP1A, RASGRF2, RCOR2, RHEB, RIC1, RNPS1, ROCK2, RPS27A, SAR1B, SEC31A, SHOC2, SIAH1, SLC6A2, SNAPIN, SNW1, SNX8, SNX9, SOCS3, SPRED2, SPTBN1, SSH1, ST3GAL2, STAT1, STAT3, STC2, STK24, STRN, STX3, SYT8, TAB2, TADA2A, TAF7, TAOK1, TFAP2A, TGFB1I1, TGFB2, TMEM53, TMEM98, TNFRSF10A, TNIP1, TNIP2, TNK2, TNRC6A, TOLLIP, TOP2A, TRAPPC1, TUBA1A, TUBA1B, UBC, UBE2N, UBR4, UBTF, VPS11, VSIR, WASL, WNT10A, YWHAQ, ZBTB7B, ZFAND2A, ZNF263, ZNF266

Column: DataSheet5.xlsx-DEGs_ontology-Unnamed_61
Caption: Click here for additional data file
Genes (172): AGGF1, AGO2, AGO3, ANKRD50, ANXA1, AREG, ARHGAP5, ARHGEF39, ARRB2, ASNS, ATG7, AXL, B3GALNT2, BAMBI, BANP, BCL10, BCL2L1, BHLHE41, BRAF, CASP6, CASP8, CCDC125, CCDC47, CCZ1B, CDK1, CDK12, CDKN1A, CENPA, CEP192, CGN, CPEB4, CREBBP, CTSA, CTSD, CTSH, CYP51A1, DAB2, DDX3X, DEDD2, DHX36, DIAPH3, DNMT3B, DPP9, ECT2, EDN1, EGR2, EGR3, EIF2AK2, EIF2S1, EIF4G1, ERLIN1, ESR1, EXPH5, FAM220A, FBXL8, FBXO45, FGD4, FMNL2, FOXN1, FOXO3, FUBP1, GADD45G, GATA3, GATA6, GFPT1, GIPC1, GSK3B, GSKIP, GTF2H5, HACD4, HLTF, HMGB2, HMMR, HOMER2, HRK, HSP90AB1, HSPA1B, IFT57, IGF2R, IL36G, ING1, JARID2, JUN, KRT16, LIN54, LITAF, MAPK8, MDM2, MDM4, MKRN3, MOB1B, MOV10, NDFIP1, NDFIP2, NEDD4L, NFATC1, NFE2, NFKB1, NFKB2, NFKBIA, NLRP3, NOCT, NPLOC4, NUAK1, NUF2, NUP160, OSBPL2, PCDH7, PIKFYVE, PLK1, PLK3, PLXNA4, PPP1R9B, PPP3CA, PRDM15, PRDX2, PRMT5, PRNP, PSMB7, PSMC4, PSMD13, PTPN1, PTPRE, PTPRJ, RAB3GAP1, RAB4A, RALGDS, RCOR1, RHOBTB3, RNF103, RPS27A, S100A10, S100A14, SEC24A, SEC31A, SEH1L, SHH, SLC38A2, SLF1, SMG1, SNAI2, SOCS1, SPHK1, SPRED1, SPTBN1, STX5, TAF9B, TAOK1, TAOK2, TCEA1, TCF3, TIMM44, TNFAIP3, TP53BP1, TRIM6, TSLP, TUBA1A, UBA6, UBC, UBE2N, UTP6, VANGL2, VCPIP1, VPS72, WDR54, XBP1, XRCC5, ZBTB17, ZBTB2, ZFP36L1, ZNF268, ZYX

Column: DataSheet5.xlsx-DEGs_ontology-Unnamed_62
Caption: Click here for additional data file
Genes (170): ABL2, AGO3, AIFM2, AP2B1, AREG, ARHGAP23, ARRB2, B4GAT1, BAK1, BANP, BCL2L11, BCL3, BMP2, BMP4, BMPR1B, BRMS1L, CALR, CASP10, CASP3, CASP8, CBX4, CCDC88A, CCT8, CD59, CDK5, CDK9, CDKN1A, CDKN1B, CEP76, CLASP2, CNOT6L, COPS3, CORO1C, COX14, CPLANE2, CREBBP, CTBP2, CTNNAL1, CUL1, CXCL1, CXXC5, CYP27B1, CYP51A1, CYTH1, DLG5, DOLK, DTX2, EGR3, EIF2AK3, EIF4G1, EPHX2, EPS15, ERBIN, ERLIN2, F2RL1, FMNL2, FN1, FOXO4, FZD4, GATA2, GBP2, GLI1, GNL3L, HELZ2, HIF1A, HMOX2, HOXC10, HOXC13, HSPA1A, HSPA9, HSPH1, HTATIP2, ID2, ILK, ING4, INHBA, KAT14, KDM6A, KLC1, KLF13, KLHL13, KLHL21, KLHL22, LIF, MAP2K6, MAP2K7, MAP3K13, MAP3K20, MCAM, MDK, MDM2, MEIS2, MON1B, NCOA2, NCSTN, NDFIP1, NEDD4, NF1, NFKB2, NFKBIA, NOP16, NR1D1, NR4A1, NTSR1, NUAK2, NUF2, NUMA1, NUP160, PDP1, PIWIL2, PKMYT1, PLK3, PMEPA1, POM121C, PPP2CA, PRICKLE1, PRKAG2, PSIP1, PSMC4, PTK2, PTK6, PTPN11, PTPRJ, RAC1, RNF213, RPGR, S100A10, SEC16A, SEC31A, SEMA4D, SENP5, SERPINB2, SH3RF1, SKA2, SLF2, SMAD3, SNAI2, SNAPIN, SOCS1, SPRED1, SRGAP1, STARD13, STK24, STOX1, STRADB, TAB1, TAB3, TAF1A, TAOK2, TCEAL1, TGFB2, TNIP2, TNPO1, TOP2A, TP53BP2, TP73, TPP2, TRIM33, TRIM8, UBA6, UBAP1, UBE2S, USP36, VAPA, WNT10A, WWTR1, XPC, ZNF143, ZNF263, ZNF497

Column: DataSheet5.xlsx-DEGs_ontology-Unnamed_63
Caption: Click here for additional data file
Genes (167): ABL2, ADGRG1, AGO2, AGO3, AHCTF1, AKAP12, AKAP13, AKIRIN2, AKR1C3, ANXA1, ANXA2, APH1B, AREG, ARHGAP29, ATG7, BAMBI, BBS2, BBS5, BCL2, BFAR, BLMH, BMP2, BMP6, BRAF, BRCA1, CASP10, CASP4, CCNB2, CCZ1B, CDK2AP2, CDK7, CDK9, CDKN2A, CENPT, CITED2, CREBBP, CUL1, CXCL3, DAB2, DAB2IP, DDX3X, DNMT3B, DUSP16, E2F2, EIF2AK4, EYA1, FLCN, GATA2, GATA3, GNB2, GPER1, GSK3A, HLTF, HMGA2, HNRNPA0, HOMER2, HOOK3, HOXC10, INAVA, ITGB1, JUN, JUND, KDM6B, KLHL12, LTBR, LYN, LYPD6B, MAP2K6, MAPK14, MAPK7, MAPK8, MARK4, MCM7, MDM2, MDM4, MEGF8, MIER3, MINK1, MNAT1, MTA1, MYBBP1A, MYD88, NCOA2, NEDD4, NFKB1, NFKBIA, NLRP3, NPLOC4, NR2F2, NUDCD3, OARD1, OCLN, PARP1, PARP10, PDCD4, PGS1, PHC2, PIN1, PLA2G6, PLK1, PLK3, PMAIP1, PMEPA1, POM121C, PRDX2, PSEN1, PSMA7, PTK2, PTPN11, PTPN12, PTPRE, PTPRG, RAC2, RGL2, RHOBTB3, RIOK2, RNASE7, RNF103, RPS27A, RPTOR, RSF1, S100A11, SAR1B, SERPINB3, SKA2, SLC2A4RG, SMAD3, SMAD6, SNCA, SPDL1, SREBF1, ST3GAL5, STAM, STK26, STRN, SUFU, TAB2, TAF1, TAOK1, TGFB1, THAP12, TIPARP, TMSB4X, TNFAIP1, TNIP2, TNRC6B, TOLLIP, TRAPPC4, TRIM5, TSC22D1, TSLP, UBE2M, UBE2N, UBR1, UTP4, VLDLR, VTI1B, WASF2, WDR48, WFS1, WNT3, YKT6, ZNF143, ZNF26, ZNF496, ZNF503, ZRANB1

Column: DataSheet5.xlsx-DEGs_ontology-Unnamed_64
Caption: Click here for additional data file
Genes (161): ACD, AGO2, AGPAT3, AKAP13, APH1B, ARF4, ATG5, AURKA, AZIN2, BCL10, BCL11B, BHLHE41, BMF, BMP2, BRMS1L, BTN2A2, CALM2, CALR, CAPRIN2, CASP1, CASP6, CC2D2A, CCNB1, CDK9, CDKN1B, CENPK, CEP76, CHD3, CHMP2B, CITED2, CNIH1, COL1A1, COPS2, CREBBP, CROCC, CTSA, CXCL2, CYLD, DAB2IP, DHFR, DMTN, DTX3L, DYNC1H1, DZIP3, E2F3, EDN1, EGR1, EHD1, ERLIN2, FERMT2, FGFR3, FLCN, FZD2, FZD4, FZD7, GADD45B, GPER1, GSTO1, HIP1, HIP1R, HLTF, HMOX2, HNRNPC, HOXC10, HS1BP3, HSPB1, HSPH1, HTATIP2, ICMT, IL36RN, IL6, INCENP, ING1, INHBA, INPP5D, IRAK1, JUN, KDM4D, LIF, LIN54, MACO1, MAD2L2, MALT1, MAP2K6, MAPK12, MDM2, MED18, MIER2, MYD88, MYO5A, MYO9B, NECAP2, NEK9, NF1, NFKB1, NPM1, NUP133, PDGFB, PIDD1, PLEKHF1, PLK1, PLK2, PLK3, PMEPA1, PNO1, PPP2CA, PRDX1, PRDX2, PRMT1, PTBP1, PTK2, PTPN12, PTPRB, PTPRK, PUM1, RAB11FIP4, RAB4A, RACK1, RAN, RARG, RBBP4, RHEB, ROBO1, SMARCA1, SNAI2, SNCA, SPDL1, SPRED2, SPRY2, SPTBN1, SQLE, STAM, STK38L, STK4, STRN, TAB1, TAB3, TCTN3, TFAP2A, TGFB1, THBS2, TMEM129, TNIP2, TNPO1, TRAPPC10, TRIM36, TRIM8, TRIM9, TSC22D1, TTC5, UBC, UBE2J1, UBE2N, UBR1, UBR4, UGT8, VHL, YKT6, YWHAB, ZFHX3, ZNF263

Column: DataSheet5.xlsx-DEGs_ontology-Unnamed_65
Caption: Click here for additional data file
Genes (166): ABL1, AMACR, ANXA1, ANXA4, ARCN1, ARHGAP27, BBS4, BCL2L11, BCL7B, BHLHE41, BMP7, BRCA1, BRD2, BTG1, CALR, CCNB2, CCT5, CD14, CD55, CDC73, CDK5, CDK5R2, CENPL, CETN2, CHD1, CLSPN, CLTC, CREBBP, CTNNB1, CTSH, CYLD, CYP27B1, DAB2, DHX15, DRAP1, EGR1, EGR2, EGR4, EIF2AK2, EMD, ERCC2, FARP1, FBXL3, FER, FERMT1, FERMT2, FGF19, FGFR2, FLCN, FLNA, FLOT2, FOSL1, FUCA1, FYN, GADD45A, GATA2, GNB1, GPER1, HIF1A, HOMER2, HSPA9, HSPB1, ING1, IRAK2, IRF2BP1, JUN, KLHL13, KRR1, LAMTOR2, LARP1B, LDLR, LIMK1, LNPEP, LYN, MAPK13, MAPK3, MDM2, MED17, MIER1, MKRN2, MLLT3, MYD88, MYO9B, NAPG, NCOA2, NCOA6, NDE1, NEDD4L, NF1, NFKBIB, NUP88, OSGIN1, PARP1, PARP2, PDGFA, PEX5L, PHC2, PHF1, PIDD1, PIN1, PLK1, POLR2H, POM121C, PPP2CA, PRNP, PRR7, PSMB8, PTK2, PTPN11, PTPRA, RACK1, RAD18, RAN, RARA, RCOR1, REEP1, RELA, RFK, RIPK2, RNF187, RPTOR, RSF1, SEMA4D, SGPP2, SHH, SIAH2, SMARCA2, SMARCA4, SMURF2, SNAI3, SNAPIN, SNX18, SNX5, SOCS3, SPHK1, SPOCK2, SPRED1, SPRY1, ST3GAL6, STK26, TAB2, TAB3, TAF15, TAF2, TCTN2, TFAP4, TGFB1, THAP12, TIPARP, TMEM101, TMEM115, TNPO1, TP53INP1, TRIM2, TUBA1B, UBE2A, UBE2N, VPS11, WDR48, WNT7A, XBP1, XRCC5, YTHDF2, YWHAG, ZBTB17, ZNF263

Column: DataSheet5.xlsx-DEGs_ontology-Unnamed_66
Caption: Click here for additional data file
Genes (168): ABCA3, ACD, ACTL6A, AFAP1L2, AGO2, AREG, ARHGAP1, ARHGAP29, ARHGAP31, ARPC2, AZIN1, BAIAP2, BAK1, BCL2, BCL2L1, BMP2, BRCA1, BRD8, BRD9, BRPF3, CALR, CASP3, CASP7, CCNB2, CCT4, CDK5R1, CDKN2A, CNIH1, COL1A1, CREBBP, CYP24A1, CYTH3, DAB2IP, DDI2, DNM1L, DTX4, DUSP10, E2F3, ECT2, EGFR, EGR2, EIF2AK2, EIF2AK3, EMD, ERCC2, FAM20C, FAS, FBXO31, FBXO45, FER, FERMT2, FGFR2, FKBP1A, FOSL1, FZD4, GCH1, GNB4, HEYL, HILPDA, HINT2, HIVEP1, HMGA1, HMOX2, HNRNPF, HOXC13, IL18, ING4, IRAK1, JAG1, JUN, KLHL13, LAMTOR3, LBR, LRSAM1, MDK, MLST8, MMP3, MTDH, MYO5A, MYO9A, MYSM1, NDEL1, NEDD4L, NFATC3, NFE2L2, NFKB2, NFKBIB, NUP133, NUP88, OCLN, PHF8, PIGS, PIK3C2A, PIKFYVE, PIN1, PLCG1, PLK1, PLK2, POLM, PPP2CB, PPP3CA, PQBP1, PRDX1, PRELID1, PTK2, PTK6, PTPN1, PTPN11, PTPN9, RAB11A, RAD21, RAN, RANGAP1, RB1CC1, RCE1, RNF11, RNF213, SEC31A, SEMA4D, SERBP1, SERPINB3, SETDB2, SFN, SGPP1, SHH, SLC10A7, SMAD3, SNCAIP, SOSTDC1, SPC24, SPHK1, SPIN4, SPRED2, SRGAP3, SSB, STAM, STAT3, STOX1, STRADB, SYNCRIP, TAB1, TAB2, TAB3, TAF1, TAF7, TGFB1, THBS1, TIPE1, TIPE3, TMEM107, TNFAIP8, TRERF1, TRIM33, TWNK, UBC, UFL1, UGCG, USP32, UTP3, VANGL1, VTI1B, YWHAG, YWHAQ, ZBED1, ZBTB7B, ZNF24, ZNF263, ZNF653

Column: DataSheet5.xlsx-DEGs_ontology-Unnamed_67
Caption: Click here for additional data file
Genes (156): ANKRD28, ANXA5, ARF4, ARHGAP24, ASH2L, ASNS, ATG7, AXIN1, BAG6, BBS2, BBS7, BCL3, BID, BMP4, BMP6, BRAF, CASP4, CCNB1, CCT3, CCT6A, CCZ1B, CDC42BPA, CDKN2A, CEP70, COPS2, CPEB4, CSRNP3, CTNNB1, DAB2, DAB2IP, DCP1A, DTNBP1, DUSP4, EDEM1, EDN1, EFCAB7, EIF2AK2, EIF2AK3, EIF2S1, ENC1, EPPK1, FBXL8, FGFR2, FLI1, FLNB, FN1, FOS, GADD45A, GPAM, GPER1, GPR4, GSK3A, HIF1A, HSPA1A, IBTK, ID2, IDH1, IFNLR1, IL11, IL18, ING4, INTS3, IRAK1, IRF2BP2, ITCH, ITGAV, JAG1, JUN, JUND, KLC4, LBR, LNPEP, LYN, MAD2L2, MAP2K7, MAP3K1, MARK4, MDM2, MINK1, MYD88, MYO9B, NDC80, NDEL1, NEU4, NF1, NFKB1, NUF2, NUP88, PARP1, PAX5, PEA15, PEX5L, PHC2, PHF1, PPP1R11, PPP1R13L, PPP2CB, PRKAG2, PSMB9, PTPN12, PTPN6, PTPRK, PUM1, PUM2, RACK1, RCOR1, REST, RPS27A, RPTOR, RREB1, SEC31A, SGK3, SH3PXD2A, SHH, SIAH2, SKI, SLC10A7, SMURF1, SNAI2, SOCS1, SPAG9, SPTAN1, SRGAP1, SSH1, STK24, STK3, TAB1, TAB2, TAF1, TCEA1, TEAD1, TET1, TGFB1, TGFB2, THBS4, TMEM115, TNFAIP3, TOPORS, TP53BP1, TRIM2, TRIM6, TUBA1C, UBC, UBE2J1, UBE2M, UBR1, USP34, VHL, WAPL, WNT3, WNT4, YTHDF3, YWHAB, YWHAH, ZBED2, ZC3HAV1

Column: DataSheet5.xlsx-DEGs_ontology-Unnamed_68
Caption: Click here for additional data file
Genes (155): ACD, ACTR3, ANKRD2, ANKRD27, ANLN, ARFRP1, ARHGAP24, ARHGEF39, ATF7IP2, ATIC, B4GALT3, BAZ1A, BCL7B, BMP2, BMP4, BRCA1, BRPF3, BTBD1, BYSL, CALR, CAPZA1, CASP1, CASP2, CASP8, CAV2, CDK5, CDK5R1, CDK8, CHMP1B, CLEC7A, CXCL8, DDA1, DDX3X, DEF6, DHFR, DR1, DRD5, DUSP5, DYNC1H1, ECT2, EDEM2, EGR1, EIF2AK2, ENC1, ERBIN, ESM1, EYA3, FAM220A, FER, FGF19, FOS, FRK, FZD7, GAB2, GAS6, GJB2, GLI3, HMGA2, HMOX2, HOXC13, ID2, ID3, IFNLR1, IFT22, INCENP, IQGAP1, KDM4A, KLF4, LAMB1, LITAF, MED13, MIOS, MLF1, MORC2, MTDH, MYD88, NCOR2, NDEL1, NEFL, NFATC2, NFATC3, NFKBIA, NFKBIB, NHERF1, NOG, NR2F2, NRBF2, NUP133, OFD1, OTUD7A, PATZ1, PIN1, PLCG1, PLK1, PLK2, PRDM10, PRELID1, PRR5, PSMB7, PTPN11, RAB6A, RABL2B, RAC1, RAC2, RAD21, RANGAP1, RASGRF2, RHOG, RIT1, RNF213, RNPS1, RPGR, RPS27A, S100A10, SCAI, SCD, SEC16A, SGPL1, SIRT1, SMAD6, SMARCA2, SMARCA4, SNAI2, SPHK1, SPRED1, ST3GAL1, STAM, TAB1, TAF13, TAOK3, TIPARP, TJP1, TNRC6A, TRIM3, TRIM5, TRIM8, TRIP10, TSLP, TUBA1B, TXNRD1, UBAP1, UBC, UBE2F, UBE2J1, UBE2N, UBE2W, UIMC1, VCPIP1, WAPL, WFS1, XRCC5, YWHAG, ZBTB35, ZBTB7A, ZNF268

Column: DataSheet5.xlsx-DEGs_ontology-Unnamed_69
Caption: Click here for additional data file
Genes (153): ACTR1A, AGO2, AKR1B10, AKR1B15, AP2B1, ARHGAP23, ARHGAP5, ARIH2, ARSJ, BAZ1B, BCL3, BMP2, BRAF, CACFD1, CALM2, CAPZA2, CASP10, CCDC88A, CCNB1, CDK2, CEP70, CEP72, CLASP2, CNTRL, COL1A1, CREBBP, CTSH, CUL4A, CYTH2, DAB2, DAB2IP, DDA1, DEF6, DHX36, DUSP1, DUSP10, EFNA1, EGR2, EMD, EMP2, EPHX2, FLCN, FLOT2, FUCA1, FZD8, GNS, GSK3B, GSR, HOXC10, HRK, HSPB1, ID2, IFT57, IL17RE, IL36G, IL7R, ING4, INHBA, IQCB1, ITCH, JAG1, JAG2, JARID2, JUN, LSM14A, LYN, MAD2L2, MAP2K6, MAPK14, MAPK3, MCAM, MCFD2, MECOM, MMP9, MNAT1, MOAP1, MOB2, MTA3, MYBBP1A, NCOA2, NDFIP2, NFATC1, NFATC2, NFKBIB, NKX3-1, NPLOC4, NR1D1, NR5A2, NRG1, NRP1, NUP133, ODF2, PARP1, PARP14, PDE4B, PDP1, PLK2, PMM2, POLR2L, PPP3R1, PSMB8, PSMC6, PTK2, PTPN11, PTPN2, PUM1, RABL2B, RACK1, RARA, RHOC, RIC1, RNF144B, RNF213, RNF216, RNF217, RPA1, RPS27A, RRAS, RREB1, RSF1, SEC14L2, SEC24B, SEC31A, SGK1, SIAH1, SLC6A2, SPDL1, SPTAN1, ST3GAL2, STK26, STRN, TAF11, TARBP2, TET1, TGFB2, TIMM44, TNFAIP3, TNKS2, TNRC6A, TNRC6B, TOPORS, TP73, TPX2, TRIM3, TUBB, UBXN7, VANGL2, VSIR, WDR48, WFS1, YWHAB, YWHAH, ZNF268

Column: DataSheet5.xlsx-DEGs_ontology-Unnamed_70
Caption: Click here for additional data file
Genes (152): ACD, ACTR2, ADAMTS15, ADGRV1, AKTIP, APC2, ARHGEF35, ARID1A, ARRB2, ATG5, B4GALT1, BBS5, BCAP31, BFAR, BHLHE40, BIK, BMP7, BOP1, BRCA1, CBX4, CBY1, CCDC88C, CCT2, CD36, CDK5, CDKN1A, CEP192, CEP72, CLASP2, COL1A1, COPG2, CREBBP, DBNDD1, DFFB, DMBX1, DNM1L, DUSP4, DYNLL1, EGR1, EIF2AK3, ERBIN, ETV7, FAM20C, FGFBP1, FGFR3, FN1, GBP2, GIT1, GJB4, GNB1, HIPK1, HMGA2, HNRNPL, HOOK2, ID3, IL6, INCENP, ING4, INPP5D, JUN, JUND, KDM6A, KLC3, KTN1, LARP1B, MAPK14, MAPK3, MCL1, MDK, MED18, MIER1, MOB1B, MYO5A, NCOR2, NFATC1, NFKB1, NKRF, NR1D1, NR1H3, NR2F2, NUP153, OSBPL1A, OSGIN1, OSMR, PA2G4, PAK1IP1, PCBP2, PDCD10, PDE4D, PIGP, PIN1, PLK2, PPARGC1B, PPP2R5B, PQBP1, PSMB9, PSMC4, PTK2, PTPRE, PTPRU, PTRH2, PUM1, RAB5A, RAC2, RACK1, RAN, RBBP4, RIPK2, RNASEL, RNF103, RNF152, RNF20, RNF217, RPA2, SHB, SIRT1, SIRT6, SMAD6, SMARCA4, SMOX, SNW1, SNX17, SOCS3, SORT1, SPTAN1, STAG2, STAT3, STK17B, TCFL5, TGFB2, TGFBR1, TIMP1, TMEM98, TNFRSF10B, TNRC6B, TOP2A, TOPBP1, TRAPPC1, TRIM5, TRIM8, TRIP6, TUBA1A, TUBB, TVP23B, UBC, UFD1, UFL1, VANGL2, YES1, ZBED3, ZBTB7A, ZNF268

Column: DataSheet5.xlsx-DEGs_ontology-Unnamed_71
Caption: Click here for additional data file
Genes (148): ACTL6A, AREG, ARHGAP29, ARIH1, ARL4C, ARRB2, ARSK, AXIN1, B3GALNT2, BAMBI, BMP2, BMP6, BOK, BRAF, CAMK2G, CAMKK2, CASP9, CC2D2A, CCDC117, CCNA2, CEP192, CEP295, CEP70, CMTM6, CNTN1, CREBBP, CTNNB1, DHX15, DOCK8, DUSP1, DUSP5, EFCAB7, EIF5B, ELOC, ERBB2, ERC1, ESR1, FLNA, FN1, FOSB, FOSL1, FUBP3, GIT1, GJB2, GJB3, GNG12, GSK3A, GSN, HLTF, HNRNPC, IBTK, ID3, IFFO1, IL17RC, ING4, ITGB1, JAG1, JUN, KDM6B, KIF18A, KREMEN1, LONRF1, LYN, MAPK12, MAPK14, MECOM, MED17, MRPL23, NCOA2, NDE1, NDFIP1, NEDD4, NF1, NFATC2, NFATC3, NFKB2, NKX3-1, NR1D1, NR1H2, NR2F6, NR5A2, NRP2, NUF2, NUP50, NUP88, PA2G4, PAX8, PDCD6IP, PHC2, PICALM, PIGZ, PIN1, PLAUR, PPP1R12A, PPP2R5A, PPP2R5B, PRDX2, PRELID3A, PRPF38B, PTK2, PTK6, PTPRB, RAB5A, RACGAP1, RAD17, RAN, RCOR1, RGCC, RHOC, RNF213, RNF217, ROBO1, RREB1, SEC24A, SERBP1, SGK3, SMARCA2, SMURF2, SOSTDC1, SPHK1, ST6GALNAC2, STAT1, TADA2A, TAF2, TAOK1, TAX1BP1, TCFL5, TEAD1, TGFB1, TGFBR1, TIMM44, TNFAIP3, TNFRSF10A, TNIP1, TNIP2, TRIM6, TSLP, TTI1, TVP23B, TVP23C, UBE2S, VANGL1, VEGFA, WWTR1, XBP1, YWHAG, ZNF268, ZNF488

Column: DataSheet5.xlsx-DEGs_ontology-Unnamed_72
Caption: Click here for additional data file
Genes (142): ACTL6A, AKR1B10, ALDH1A3, ANGPTL4, AREG, ARHGEF37, ATG7, AXIN1, BAMBI, BBS4, BCL11B, BMPR1B, BRD2, BUB3, C1QTNF1, CALM3, CASP1, CDK17, CDK9, CDKN1A, CDKN1B, CDKN2A, CEACAM1, CENPF, CEP76, CHERP, CNTRL, COL1A1, COMMD10, CYLD, DAB2, DAB2IP, DNAL4, DUSP16, DUSP6, ECT2, EDEM1, EDN1, EFNA1, EHD1, EIF2AK2, EIF4E, ELL2, ELOC, EMILIN1, EXOC8, FAM220A, FERMT2, FGFR2, FLCN, FMNL3, FOXD1, FUCA1, GAB2, GADD45B, GAS6, GATAD2B, GJB5, GTF3C2, HOOK3, ID2, IL18, IL36G, INCENP, INPP5J, JAG1, JUN, KLHDC2, KRAS, LYAR, LYPLA1, MAP3K1, MAPK13, MDM2, MMP14, MOGAT2, MYO9B, NCSTN, NDEL1, NFKB1, NFKBIA, NFKBIE, NFYA, NKRF, NOG, NR1D1, NSUN5, NUP133, OCLN, PA2G4, PAK6, PARP1, PEX2, PIN1, PLCG1, PLEKHA3, PLK1, PLK3, PPARGC1B, PPP2R5A, PPP2R5D, PSMB8, PTPRA, PTPRJ, PTPRS, RARA, RARG, RASGRF2, RHOB, RHOG, SERPINB3, SETX, SHH, SIRT1, SMAD3, SMAD6, SMARCA4, SNAI2, SOCS1, SORD, SQLE, STAM, SUFU, SUZ12, TAF1, TAF6L, TAOK2, TCF7L2, TMEM129, TMEM98, TOLLIP, TOP2A, TRIM5, UBC, UBE2B, VAV3, VEGFA, VTI1A, WFS1, XBP1, ZNF267, ZNF658

Column: DataSheet5.xlsx-DEGs_ontology-Unnamed_73
Caption: Click here for additional data file
Genes (145): ACTL6A, AHCTF1, ANLN, APOL2, AREG, ARHGAP1, ARHGAP27, ARHGAP31, ARHGEF39, BAZ1A, BCL11A, BIRC5, BMP4, BTBD1, CALM2, CASP3, CCDC88A, CCT2, CDK12, CDK5R2, CEP72, CEP76, CNOT4, COMMD2, CTSH, DAB2IP, DTX3L, DUSP7, DUSP8, DYNLL1, EFNA1, EHD1, EIF2AK1, ELL2, EMD, ESF1, FBXL3, FERMT2, FOSL1, FOXA2, FZD4, GAB2, GADD45A, GAS6, GATAD2A, GBP1, GJB4, GNAO1, HMGA2, HNRNPF, HNRNPK, HNRNPL, HOXC13, HSPB1, ID2, IFT140, IFT22, IL11, IL1B, IL6, KSR1, LAMTOR2, LARP1, LIN54, LSM2, LYN, MAD2L2, MAPK14, MDM4, MED13, MMP14, MOAP1, MON1A, MOV10, MYD88, MYSM1, NDFIP2, NEK9, NF1, NFAT5, NFATC2, NR5A2, NRARP, NUP50, OSMR, PARP10, PBX1, PDCD1LG2, PHC2, PIDD1, PIGV, PIP5K1A, PLAUR, PPP2R5D, PRMT1, PRR7, PSMB9, PTK2, PTPN11, PTPN9, RAB8B, RAD23B, RAP2C, RGL2, RHOC, RHOG, RICTOR, RIPK2, RTP4, S100A10, SAA1, SASH1, SEC16A, SFPQ, SGK1, SH3KBP1, SHH, SMAD3, SORD, SPIN1, SPRED2, STAG2, STAT3, STK24, STX6, STYK1, TAF13, TFAP2A, TGFB1, TIMP1, TNFSF15, TNIP2, TP73, TRIM33, TRIM62, TVP23C, UBE2F, UBE2N, UBE2Q2, UIMC1, VPS11, WDR19, WNT9A, YWHAH, ZNF266

Column: DataSheet5.xlsx-DEGs_ontology-Unnamed_74
Caption: Click here for additional data file
Genes (137): AGO3, ARF4, ARSI, BAIAP2, BCL2L1, BMP4, BRD4, CALR, CASP8, CBX5, CCDC88A, CD36, CD44, CDK18, CDK5R1, CDKN1A, CDKN1B, CEP192, CHD3, CHMP2B, CHUK, CLASP2, CLTC, COMMD6, CREB1, DHFR, DIAPH1, DUSP9, DYNLL1, DYNLL2, EBAG9, EDEM1, EDN1, EGLN1, EHD1, EIF2AK3, FGF19, FMNL1, FN1, FOS, FOSL2, FZD1, FZD7, GADD45G, GBP4, GJB3, GLI3, GTF2A2, HEXIM1, HNRNPK, HSPB1, IFIH1, IFT122, IFT22, IL17RA, ILK, ITGB1, KREMEN2, KRT16, LNPEP, MAP3K13, MAP4K5, MAPK14, MECOM, MLX, MMP14, MON1B, MOV10, MSN, NANP, NCBP2, NCOA6, NDEL1, NFE2, NFKB1, NKX3-1, NPLOC4, NR1H2, NR2F6, NUMB, NUP54, ODF2, OFD1, OSGIN1, PARP1, PEX2, PLK1, PPP2R5A, PPP2R5B, PRR5, PRSS23, PSMC6, PSRC1, PTPN6, RAB10, RAD52, RANGAP1, RARA, RB1CC1, RBM19, REST, RMI2, RNF213, RNF217, RSL24D1, SAMD4A, SIRT1, SMURF1, SMURF2, SNAI2, SPRED1, SPRY2, STAT1, STX5, TAB3, TAF1, TCF4, TET1, TIPARP, TLR3, TNFAIP8, TNFRSF10B, TNFRSF19, TOPORS, TPX2, TRAPPC4, TRIM2, TUBA1B, UBE2M, UBE2N, VMA22, VWF, WAC, WNT9A, XBP1, ZFHX3, ZNF496

Column: DataSheet5.xlsx-DEGs_ontology-Unnamed_75
Caption: Click here for additional data file
Genes (132): ACTR1A, ACTR3, ADRM1, AGO2, AHCTF1, AIFM2, ANXA3, ARF4, ARHGAP31, ARHGEF10L, BAZ1A, BAZ1B, BCAR1, BIRC5, BMP2, BRAF, BTG1, CD38, CDC42BPA, CDK19, CDK5, CEACAM1, CEBPD, CENPT, CHUK, CLTC, CNOT6L, COL1A1, CYP26B1, DDA1, DIAPH3, DLG5, DOCK5, DUSP10, DUSP8, DYNLL1, DYNLL2, E2F3, EHD3, EIF2AK1, FER, FGFR3, FLCN, FOXD1, GIPC1, GJB5, GSK3B, ID2, IL1B, ITGA6, KREMEN1, LIF, LIN54, LSM14A, MAP3K3, MAPK3, MECOM, MIMS2, MLST8, MOB2, NEK7, NFATC1, NFE2, NFE2L2, NFKB1, NKRF, NR2E1, NUP133, OFD1, PAK2, PARP1, PARP10, PBX1, PELI1, PIK3CA, PIP5K1C, PLK1, PLK3, PPARG, PPP2R5A, PPP2R5B, PSMC6, PTK6, PTPN9, PTPRJ, PTPRU, PYM1, RAB5A, RAB6A, RANGAP1, RDH12, RHOG, RNASEL, RNF103, RNF144B, RPS27A, SETD3, SETDB2, SETX, SGK3, SIRT1, SNAI2, TAB1, TAB3, TAF7, TCF3, TDP2, TENT5B, TET1, TGFB1, TNFRSF10A, TNFRSF10B, TOP1, TOX4, TPX2, TRAPPC10, TRIM3, TUBB, TUBB4B, UBC, UBE2B, UBE2S, UCHL3, UIMC1, VANGL2, WNT9A, XBP1, YAP1, YWHAZ, ZDHHC17, ZNF488, ZRANB1

Column: DataSheet5.xlsx-DEGs_ontology-Unnamed_76
Caption: Click here for additional data file
Genes (132): ACER3, AGO2, ARCN1, AREG, ARF1, ARHGAP25, ARHGAP5, ARIH2, ARSG, B4GAT1, BAZ1B, BCL3, BICRAL, BMP4, BMPR1B, BTN3A1, C2CD5, CAB39, CALM3, CALR, CAPRIN2, CASP10, CBFA2T3, CDK7, CDKN1A, CDKN1B, CEP76, CFLAR, CITED2, CREBBP, CSNK1A1, CSRNP3, DIAPH3, DUSP9, DYNLL2, EHD4, EIF2AK2, EIF2AK3, EIF2AK4, EMP1, ERCC4, ETAA1, FAF2, FGFR2, FMNL2, GADD45A, GNL3, GPER1, GRN, GTF3C5, HBEGF, HMGA2, HNRNPK, HOXC13, HOXD9, ICMT, ID2, IFNGR1, IL1A, IL1B, IL36G, IL6, IMPACT, INHBA, IQCB1, KLHL21, LONRF1, LRRC41, MAN1A2, MAP4K3, MED10, MMP9, MON1A, MOV10, NCOA2, NDFIP1, NDFIP2, NEK7, NEK9, NFAT5, NFKB2, NR1H3, NUP54, OXSR1, PA2G4, PEA15, PICALM, PIGX, PIK3CD, PIKFYVE, POM121C, PPP2R5A, PPP2R5D, PRMT6, PROC, PSMB8, PSMC4, RAB11A, RAP2A, RARA, RIPK2, RMI1, RNF167, RNF187, RPS27A, RRAS2, SGK1, SIRT1, SIRT6, SLC4A7, SMURF1, SPOPL, STAT3, STK26, SUFU, TAB2, TAF11, TCTN3, TGFB2, TLK2, TOP1, TRIM45, TSC22D1, TTC5, TUBB, TUBB2B, TWNK, UFD1, YKT6, ZBTB35, ZNF143, ZNF30

Column: DataSheet5.xlsx-DEGs_ontology-Unnamed_77
Caption: Click here for additional data file
Genes (134): ACTR2, AGO3, ANP32E, ARF4, ARHGAP1, ARHGAP24, ARID1A, ARIH1, ATG7, BIRC2, BMP7, BRAF, BRMS1L, BTG1, CALR, CASP6, CCDC120, CDK12, CDK6, CEP76, CETN2, CNIH1, CREB1, CREBBP, CSDE1, CTTNBP2NL, CYTH1, DAB2, DDB2, DDX21, DDX3X, DLC1, DNM1L, DUSP6, DYNC1H1, DYNLL1, EAF2, EGFR, EGR1, ERCC1, FBXO32, FERMT2, FOXD1, FZD7, GMIP, GRN, GSK3A, GSK3B, HBEGF, HIP1, HOOK2, ID3, IFIH1, IFNGR1, IFT22, IL1A, IL1B, IL36G, JUN, LAMC2, LIF, LYPD6B, MAFG, MAP4K4, MED29, MEX3C, MIB1, MMP9, MON1A, NDFIP1, NEFL, NFAM1, NFKB1, NFKBIA, NOX4, NR1D1, NR4A1, NRG1, NTHL1, NUP153, OCLN, PARP14, PAWR, PELI1, PIN1, PLK1, PPARA, PPARG, PPARGC1B, PPP2R5B, PPP6R1, PRMT1, PRMT5, PTK2, PTK6, PTPN6, PTPRK, RACK1, RAD17, RANBP9, RAP2B, RB1CC1, RGCC, RPA3, RPL10, RPTOR, RSL1D1, SIAH2, SINHCAF, SIRT1, SIRT5, SLC6A2, SMARCD1, SMURF2, SNX18, STAT1, TAB1, TAF1, TAOK1, TAOK2, TFE3, TGFB1I1, TNFRSF19, TNIP1, TUBB2A, TUBB2B, TUBG2, UBE2R2, USP30, XRCC5, YAP1, YES1, ZNF133, ZNF248

Column: DataSheet5.xlsx-DEGs_ontology-Unnamed_78
Caption: Click here for additional data file
Genes (129): AGO2, AGO3, AKAP12, ARF1, AXL, BMP2, BMP6, BRD1, CALM3, CAMKK2, CASP3, CASP9, CCNA2, CD47, CDK12, CDK2, CDKN1B, CENPK, CIT, CLTC, CTSA, DAB2IP, DEF6, DLGAP5, DUSP7, DYNC1H1, DYNLL1, EHD4, EIF2AK2, EIF2AK4, EMP2, ETF1, FOSB, GAN, GDI1, GNB2, GPD1L, GSK3B, HAUS6, HDAC2, HNRNPC, HOXD8, HSPA12A, IFNLR1, IFT140, IL1B, IL22RA1, IL6, INTS3, IRF2BP1, JUN, KIF2A, KLF4, MAP3K1, MON1B, MTPN, MYO5B, NF1, NFKBIA, NOL3, NOX4, NR1H3, NSUN5, NUP58, ODF2, PCDHB16, PHF20L1, PLK2, PPARD, PPP2R5A, PPP2R5D, PPP6R3, PRDX1, PSMB8, PSMB9, PTK6, PTPN1, PTPN4, PUM1, RACK1, RAPGEF2, RARG, REST, RGCC, RHOB, RHOC, RIPK2, RNF10, RNF152, RNF166, RNF223, RNPS1, RPA3, RSF1, SEC31A, SEMA3C, SHB, SIAH1, SIAH2, SIRT1, SLC6A2, SOSTDC1, SPHK1, SPIN4, SPTAN1, SPTY2D1, STRN, TAB1, TCP1, TECPR2, TET1, TFDP2, TGFBR1, TMEM115, TNIP2, TOP1, TRAF2, TTC8, TUBA1C, TUBB2A, UBE2B, USP48, VSIR, WAPL, WASL, WDR26, WNT7A, ZHX3, ZNF263

Column: DataSheet5.xlsx-DEGs_ontology-Unnamed_79
Caption: Click here for additional data file
Genes (125): ACTL6A, AGO2, AKAP13, AMTN, AREG, ARF4, ARHGAP5, BBS12, BCL11B, BIRC5, BMP4, BMP7, BRAT1, BRCA1, BTG1, BUD31, CALM3, CALR, CAPZA1, CBY1, CDK1, CDK19, CDK5, CENPL, CFAP263, CHMP2B, CNOT4, CSNK1A1, CYCS, CYLD, DNAL4, DUSP4, DUSP7, DUSP8, DYNLL1, DYNLL2, EHHADH, ELL2, EMILIN1, EMP3, EPPK1, ESPL1, ESR1, FSTL1, GAS6, GPER1, GSK3A, HDAC2, HNRNPK, HOXC13, IL1B, ING4, IRAK4, JUND, KANK1, KIF2A, KLHL21, KREMEN2, LRSAM1, MBOAT2, MECOM, MED22, MNT, MOV10, MPP7, MRGBP, MSN, MTPN, MYD88, NABP2, NCOR2, NDC80, NDE1, NFATC2, NR1D1, ODF2, PAK6, PARP1, PCYOX1, PDE3A, PELI1, PGM3, PHF1, PLK1, PPARA, PPARG, PPP2R5D, PPP3CA, PRMT1, PSMB9, PTPN4, RAB14, RAB5A, RAC1, RAD18, RANGAP1, RAP2A, RGCC, RHOB, RIC1, RNF167, RNF4, ROCK2, SH3KBP1, SMARCA4, SMURF1, TAB2, TARDBP, TMEM115, TNFRSF10B, TNIP2, TPBG, TRIM65, TTI1, TUBA1B, UBE2F, UBE2N, USP15, USP42, VEGFB, VPS11, ZBTB35, ZNF263, ZNF30, ZNF496

Column: DataSheet5.xlsx-DEGs_ontology-Unnamed_80
Caption: Click here for additional data file
Genes (131): AFAP1L2, AGO3, AREG, ARF4, ARHGAP23, ARHGEF9, ASB13, ATF7IP2, BCL11A, BOK, BRCA1, BTG3, C2CD5, CACUL1, CALM2, CALR, CAPZA2, CASP9, CCDC88C, CDK5, CDK5R2, CDKN1B, CEP83, CFLAR, CHD3, CLTC, COPS3, CREBBP, DAB2IP, DACT1, DLG5, DUSP4, DUSP5, DUSP9, DYNLL1, DYNLL2, EGFR, ESPL1, ESR1, FLCN, FOXJ2, GADD45G, GALNT2, GAS6, GNPNAT1, GTF2A2, HBEGF, HEYL, HNRNPF, HRK, HSP90AB1, HSPA12A, IFT70A, IL1A, IL1B, IL22RA1, INCENP, INHBA, IRF1, KIF18A, KLHL22, MDK, MDM2, MED21, MINK1, MYD88, NDE1, NEK7, NFAM1, NFKB1, NFKBIA, NFKBIB, NKX3-1, NOX4, NPLOC4, NR1D1, NUP58, NUP88, OFD1, PCNA, PDCD4, PHC2, PHF8, PIGS, PLK1, PMM2, PPARG, PPM1A, PPRC1, PRMT2, PROC, PTPRK, RAC2, RACK1, RAD17, RARG, RHEB, RHOU, RICTOR, RIPK2, RIPK4, RNF5, RNF7, RPL10, RYK, SEMA3D, SGK3, SIAH2, SIRT6, SMARCD3, SMURF2, SNAI2, SNX17, SPC24, STAT1, TAB2, TAB3, TAF1B, TAF6L, TFE3, TFEB, TJP1, TRAF1, TRAF6, TRIM62, TUBA1A, TUBB2B, UBE2A, UBE2N, ZFAND2A, ZNF133
